Gene lists read by software from the paper's tables and supplementary files (Rummagene). Names were converted to human gene symbols, whatever the organism studied; row order is not kept.

Genes (769): A2M, AAMP, ABCE1, ABCF3, ABHD14B, ACAA2, ACADM, ACAP1, ACAP2, ACO2, ACOT7, ACP2, ACP5, ACTB, ACTBL2, ACY1, ACYP1, ADA, ADD1, ADD3, ADH1B, ADH5, ADRM1, AHNAK, AKAP13, ALDH18A1, ALDH1A1, ALDH2, ALDH6A1, ALDH7A1, ALOX5, ALYREF, AMPD3, ANKRD13A, ANP32B, ANXA1, ANXA3, ANXA6, AOC3, AP1M1, AP2A2, AP2B1, AP2M1, APBB1IP, APIP, APOA4, APOB, APOC3, APOD, APOE, APOH, APPL1, ARFGEF1, ARHGAP25, ARHGAP45, ARHGEF18, ARHGEF7, ARL1, ARL2, ARL3, ARL8A, ARSA, ASAH1, ASPSCR1, ATL3, ATOX1, ATP1A1, ATP2A2, ATP2A3, ATP2B1, ATP5ME, ATP6V1F, ATXN10, BABAM1, BAG2, BAK1, BASP1, BAX, BCAP31, BCCIP, BCKDHB, BCL2L1, BCL2L13, BCS1L, BID, BLOC1S3, BRK1, BSG, BTF3, BUB3, C11orf68, C17orf75, C3, C4A, C4BPA, C8G, CA1, CANX, CAPN2, CARHSP1, CASP14, CASP3, CBFB, CBR3, CCAR1, CCDC124, CCDC22, CCDC88B, CCNY, CCS, CD22, CD2AP, CD68, CD81, CD82, CDC26, CDK2, CDK4, CDK5, CDK5RAP3, CDK6, CDKN2AIP, CFAP20, CHCHD1, CHERP, CHMP2A, CHMP7, CHTOP, CHURC1, CIRBP, CKAP4, CKAP5, CLC, CLIC2, CLNS1A, CLTC, CNN2, CNPY2, COASY, COL14A1, COL15A1, COLGALT1, COPB2, COPS2, COQ6, COX5A, COX7A2, CP, CPNE3, CPSF4, CPSF6, CPSF7, CREB1, CSK, CSTF2, CTPS2, CTSA, CTSG, CTSZ, CTTN, CUL5, CYB5B, CYC1, CYFIP1, DAZAP1, DBI, DCD, DCK, DCTN4, DCTPP1, DDX17, DDX23, DEF6, DEK, DENND2D, DENR, DGKA, DHRS1, DIAPH1, DNAJA1, DNAJB11, DNAJC13, DNPH1, DOCK11, DOCK2, DOCK8, DPT, DR1, DRAP1, DRG2, DSG1, DSP, DTYMK, DUT, DYNLT1, ECHDC1, ECHS1, EDF1, EHD2, EHD3, EHD4, EIF2AK2, EIF3E, EIF4A3, EIF4B, EIF4G2, EIF6, ELAVL1, ELF1, ELMO1, ELOC, EMC2, EML3, ENGASE, ENPP4, EPB41, EPB41L2, EPB41L3, EPN1, EPRS1, EPS15, EPS15L1, EPX, ERH, EWSR1, EXOC4, EXOSC2, EXOSC4, EXOSC6, F13A1, F2, FABP3, FABP4, FADD, FBN1, FBXO22, FDPS, FGB, FGG, FIP1L1, FKBP2, FLNB, FLOT1, FLOT2, FMNL1, FMR1, FN1, FOXK1, FTL, FUBP1, FUCA1, FUS, G3BP1, GAR1, GC, GCLC, GEMIN5, GFER, GGT5, GID8, GIMAP4, GIMAP7, GLB1, GLG1, GLIPR2, GLMN, GLOD4, GLRX3, GLRX5, GLTP, GLUL, GMFB, GMPS, GNA11, GNAS, GNL1, GNPDA2, GOT2, GPX4, GRIPAP1, GSTT1, GTF2A1, GTF2B, GUK1, GYG1, GZMK, H1-10, H1-2, H1-4, H6PD, HAAO, HACD3, HADH, HADHB, HBA1, HBB, HBD, HDHD2, HDLBP, HERC4, HIKESHI, HIP1R, HLA-A, HLA-B, HLA-DOA, HLA-DOB, HLA-DPA1, HLA-DQA1, HLA-DQB1, HLA-DRB5, HLA-F, HMGA1, HNRNPA2B1, HNRNPF, HNRNPH1, HNRNPH3, HNRNPM, HRG, HS1BP3, HSD17B12, HSP90B1, HSPA14, HSPB1, HSPB6, HSPD1, HTRA2, HYOU1, IDE, IDI1, IFT27, IGBP1, IGF2BP3, IL18, IL4I1, IMMT, IMP3, INF2, INPP5D, IQGAP1, IQGAP2, IRF3, ISCA2, ISG20, ITGAL, ITGAM, ITGAX, ITGB1, ITGB2, ITIH1, ITIH4, ITPA, JPT1, JUP, KDM3B, KDSR, KGD4, KHDRBS1, KIF5B, KLC1, KLF13, KPNA2, KPNA3, KTN1, LAMTOR4, LANCL1, LCK, LCN1, LEMD2, LEMD3, LGALS3, LGALS7, LMAN1, LMAN2, LMNB2, LNPEP, LONP1, LRBA, LRCH1, LSM3, LSM8, LUC7L2, LUC7L3, LY75, LYN, LYPLAL1, LYZ, MAGED2, MAN2B1, MAN2B2, MAP2K1, MARCKS, MARCKSL1, MAT2B, MATR3, MBD2, MCL1, MCM2, MCM3, MCM4, MCM5, MCM7, MCRIP1, METAP2, MFAP4, MIEN1, MMP9, MOGS, MPG, MPO, MPST, MRPL15, MRPL2, MRPL39, MRPL46, MRPL49, MRPL50, MRPL55, MRPS14, MRPS21, MRPS23, MRPS27, MRPS28, MRRF, MSN, MT-CO2, MTCH2, MTFP1, MTMR14, MTOR, MTX1, MVD, MYDGF, MYG1, MYH11, MYH14, MYH9, MYL9, MYO18A, MYO1G, MYO9B, MZB1, NAA40, NANS, NAPRT, NCK1, NCKAP1L, NCLN, NCOA5, NDE1, NDUFA13, NDUFA2, NDUFB10, NDUFB4, NDUFS3, NDUFS5, NDUFS7, NDUFS8, NECAP1, NEDD8, NFKB1, NFKBIE, NGLY1, NHP2, NIBAN1, NIPSNAP1, NIT1, NNT, NONO, NOP58, NPEPL1, NPL, NSUN2, NT5C, NT5C2, NTPCR, NUCKS1, NUDT16L1, NUDT2, NUDT21, NUP107, NUP214, NUP35, NUP43, NUP93, NXF1, OAS2, OGA, OGDH, ORM1, OSBPL8, OSGEP, OVCA2, PAAF1, PABPC4, PABPN1, PACS1, PACSIN2, PAFAH1B1, PAK2, PALD1, PAPOLA, PARP10, PAWR, PAX5, PCK2, PCNA, PDCD4, PDCD5, PDCD6, PDIA3, PDIA4, PELP1, PFDN2, PFDN4, PFKM, PGLS, PHYKPL, PI4K2A, PIK3AP1, PIK3R4, PIP4K2A, PITPNM1, PITRM1, PLBD1, PLBD2, PLCG2, PLD3, PLEK, PLS3, PLXNB2, PMVK, PNN, PNPO, POC1B, POLE3, POLR1C, POMP, PPAT, PPCS, PPIB, PPIF, PPP1R12C, PPP1R14B, PPP3CA, PRG2, PRKAA1, PRKAR2A, PRKCB, PRKCD, PRKCSH, PRKDC, PRMT5, PRPF8, PSAT1, PSMB10, PSMC4, PSME3, PSMG2, PTDSS1, PTK2B, PTPN11, PTRHD1, PURB, PYGB, QDPR, QNG1, RAB2B, RAB32, RAB39B, RAB3GAP2, RABIF, RAC2, RANBP2, RANBP3, RAVER1, RBM12, RBM14, RBM25, RCC1, RCN1, RFTN1, RGS19, RHOH, RMDN3, RNASE2, RNASE3, RNASEH2A, RNASEH2C, ROCK1, RPA2, RPL27, RPL3, RPL30, RPN1, RPN2, RPP30, RPS14, RPS15A, RPS20, RPS28, RPS6KA3, RRM2, S100A8, SAE1, SAP30BP, SARNP, SART1, SBF1, SCCPDH, SDHA, SDHB, SEC23B, SEC23IP, SEC31A, SEC61G, SELENBP1, SELENOH, SEMA4A, SEPTIN6, SEPTIN7, SEPTIN9, SERPINB12, SERPINC1, SERPINH1, SETD2, SF1, SF3B6, SFXN1, SFXN3, SGPL1, SHMT2, SIN3A, SLC1A5, SLC39A11, SLC48A1, SLC4A1, SMARCB1, SMC1A, SMU1, SMYD5, SNAP29, SND1, SNRNP40, SNRNP70, SNRPA, SNRPA1, SNRPB, SNRPC, SNRPD1, SNRPD2, SNRPD3, SNRPE, SNX1, SOD3, SON, SPG11, SPTAN1, SPTBN1, SRA1, SRI, SRM, SRP54, SRP72, SRP9, SRPRA, SRRM2, SRSF1, SRSF10, SRSF11, SRSF2, SRSF3, SRSF5, SRSF9, STARD7, STAT5A, STING1, STMN1, STOML2, STRBP, STT3A, STT3B, STX10, SUN2, SYCP1, SYNE2, SZRD1, TAF15, TAP2, TAPBP, TBC1D13, TBCA, TCIRG1, TCL1A, TES, TF, TFAM, TFRC, TGM3, THBS1, THOC3, THOC6, TIGAR, TIMM13, TIPRL, TM9SF4, TMED10, TMEM119, TMEM263, TMPO, TMSB10, TNPO3, TNS3, TOMM22, TOMM40, TOR1A, TP53I3, TP53RK, TPPP3, TPR, TRA2A, TRA2B, TRIM25, TRMT61A, TRNT1, TRPT1, TSG101, TSLIG1, TSTD1, TTN, TUBA1C, TXN, TYMP, UBA3, UBAP2L, UBE2G1, UBE2K, UBE2L6, UBL4A, UBR4, UBXN7, UFL1, UGGT1, UNC13D, UQCRC1, UQCRFS1, USP24, USP9X, VAPA, VASP, VAV1, VCL, VPS11, VPS13C, VPS16, VPS18, VPS25, VPS26C, VPS35, VPS45, VWA1, WASHC5, WDR13, WDR18, WDR37, WDR44, WDR77, XPO5, YBX3, ZC3H18
Column: BLOODA_ADV-2023-011299-mmc1.xlsx-Table_S3-Gene_names
Caption: Supplemental Tables

Genes (782): ABHD12, ABI1, ABI3, ABRACL, ABRAXAS2, ACAA2, ACADM, ACADVL, ACAP1, ACAP2, ACAT1, ACOT7, ACOT9, ACP1, ACP2, ACSL1, ACTB, ACTG1, ACTN4, ACTR2, ACTR3, ADD1, ADD3, ADPRH, AGA, AGK, AGL, AGO1, AHSA1, AIDA, AIFM1, AIMP2, AIP, AK2, AKAP13, AKR7A2, ALDH18A1, ALDH9A1, ALDOC, ALOX5AP, AMPD3, ANKRD13A, ANKRD44, ANXA6, ANXA7, AP1G1, AP1G2, AP1S1, AP3M1, APBB1IP, APEH, APOA4, APOE, APPL1, ARAP1, ARF4, ARF6, ARFGEF1, ARHGAP17, ARHGAP25, ARHGAP30, ARHGAP4, ARHGAP45, ARHGDIB, ARHGEF1, ARHGEF18, ARHGEF6, ARHGEF7, ARIH1, ARL6IP5, ARL8B, ARPC1B, ARPC2, ARPC3, ARPC4, ARPC5, ARPC5L, ASL, ASNS, ASPSCR1, ATP2A3, ATP5F1A, ATP5F1B, ATP5MF, ATP5PF, ATP5PO, ATXN10, BCAT1, BCCIP, BCS1L, BDH2, BGN, BIN1, BIN2, BLOC1S1, BLOC1S2, BLOC1S3, BLOC1S4, BLVRB, BORCS6, BRK1, BSG, BZW2, C1QB, C1QBP, C2CD5, CA1, CALR, CALU, CAMK2D, CANX, CAPN1, CAPRIN1, CAPZA1, CAPZA2, CAPZB, CARMIL2, CBL, CCDC146, CCDC22, CCDC47, CCDC6, CCNY, CCS, CD14, CD22, CD247, CD2AP, CD3E, CD74, CDC37, CDC42SE2, CDK6, CDV3, CFAP20, CFB, CFL1, CHKB, CHORDC1, CISD2, CKAP4, CLIC2, CLNS1A, CLTC, CNDP2, CNN2, CNOT2, CNRIP1, COL18A1, COMMD4, COMT, COQ6, CORO1A, COTL1, COX4I1, CPNE1, CREB1, CRTC2, CS, CSK, CTBP1, CTPS1, CTSB, CTSD, CTSG, CYCS, CYRIB, CZIB, DAP3, DARS2, DBI, DBNL, DCK, DCN, DCTN1, DCTN2, DDAH2, DDOST, DECR1, DEF6, DENND2D, DGKA, DIAPH1, DLAT, DLD, DLST, DNAAF5, DNAJB2, DNAJC13, DOCK10, DOCK11, DOCK2, DOCK8, DOK2, DTNBP1, DTYMK, DUSP23, DUT, DYNC1LI1, DYNLT1, ECH1, ECHDC1, ECHS1, EEF1B2, EEF1E1, EHD1, EHD3, EIF1, EIF2B1, EIF2B2, EIF2S1, EIF3M, EIF4A1, ELMO1, EMC2, EMC3, EMG1, EML2, EML3, EML4, ENGASE, ENO2, ENPP4, ENTPD1, EPB41L2, EPS15, EPS15L1, ERBIN, ERO1A, ETFA, ETFB, EVL, EXOSC9, EZR, F11R, F8A1, FABP4, FAHD1, FAM107B, FAM120A, FARSA, FARSB, FASN, FEN1, FERMT3, FGB, FH, FIS1, FKBP15, FKBP2, FKBP4, FLOT1, FLOT2, FMNL1, FN1, FN3KRP, FNBP1, FNTB, FRYL, FSCN1, FTL, G3BP1, G3BP2, GADD45GIP1, GAK, GALK1, GAPVD1, GART, GCHFR, GDI1, GFUS, GGA2, GIMAP4, GIMAP7, GIT2, GLG1, GLRX5, GLUL, GMFG, GMIP, GMPS, GNA13, GNB1, GNB2, GNS, GOT2, GPS1, GPSM3, GRIPAP1, GRK2, GSR, GYPC, GZMK, H1-10, H1-3, H3-3A, H4C1, HAAO, HADH, HADHA, HADHB, HAT1, HBA1, HBB, HCLS1, HDDC3, HDHD5, HDLBP, HECTD3, HERC4, HEXA, HEXB, HIBADH, HIF1AN, HLA-DOA, HMOX1, HNRNPAB, HP, HPCAL1, HPRT1, HSD17B4, HSP90AB1, HSPA9, HSPD1, HSPE1, HSPG2, HSPH1, HTT, IARS2, ICAM3, IDE, IDH2, IDH3A, IDH3B, IDH3G, IFI30, IGF2BP3, IL16, IMMT, IMP3, INPP5D, IPO7, IQGAP1, ISG20, IST1, ITGAL, ITIH1, KDSR, KPNA2, KPNA3, KPNA4, LAMB2, LAMP2, LASP1, LBH, LCK, LCMT1, LCP1, LCP2, LDHA, LDHB, LETM1, LGALS3BP, LHPP, LIMS1, LMAN2, LNPEP, LONP1, LPXN, LRBA, LRCH1, LRCH4, LRPPRC, LRRC47, LRRC59, LRRFIP1, LSM3, LSP1, LSS, LUM, LY75, LYN, LYPLA2, LYPLAL1, M6PR, MALT1, MANF, MAP1S, MAP2K4, MAP4K1, MAP4K2, MAPK1, MARCKSL1, MAT2A, MAVS, MCCC2, MCM2, MCM3, MCM4, MCM5, MCM6, MCM7, MDH2, ME2, MEMO1, MICAL1, MOB3A, MON1B, MRPL11, MRPL12, MRPL13, MRPL18, MRPL19, MRPL2, MRPL37, MRPL39, MRPL4, MRPL46, MRPL50, MRPL53, MRPS23, MRPS27, MRPS28, MRPS34, MRTO4, MSN, MTCH2, MTFP1, MTHFS, MTMR14, MTOR, MTPN, MTX1, MVP, MYH14, MYH9, MYLK, MYO18A, MYO1E, MYO1G, MYO9B, MZB1, NAA25, NAA40, NAGK, NAMPT, NAP1L1, NAP1L4, NASP, NCEH1, NCKAP1L, NCLN, NDUFA10, NDUFA5, NDUFA9, NDUFAF3, NDUFB8, NDUFS1, NDUFS2, NDUFS3, NDUFV2, NECAP2, NEK9, NENF, NFATC2, NFKB1, NFU1, NHERF1, NIPSNAP3A, NME3, NNMT, NNT, NPM1, NRBP1, NSDHL, NSF, NSUN2, NT5C, NUCB1, NUCLEOLIN, NUDT1, NUP37, NUP88, OGA, OGDH, OSTF1, OVCA2, OXCT1, OXSR1, P4HB, PACS1, PAFAH1B1, PAFAH1B2, PAFAH1B3, PAICS, PALM2AKAP2, PANK4, PARP10, PARVG, PAWR, PAX5, PAXX, PCK2, PCNA, PDAP1, PDCD6IP, PDCL3, PDHB, PDIA6, PEF1, PEPD, PFKL, PFN1, PHB1, PHB2, PHYKPL, PIK3AP1, PIK3R1, PIP4K2A, PITPNB, PITPNM1, PITRM1, PKN1, PLCG2, PLEKHO2, POLDIP2, POLR1C, POLR2B, POMP, POSTN, POU2F1, PPA1, PPIB, PPIL3, PPM1B, PPM1G, PPP1R12A, PPP1R12C, PPP1R18, PPP1R9B, PPP2R5A, PPP2R5D, PPP3CB, PPP4C, PPP6C, PPP6R1, PPP6R2, PRDX3, PRDX4, PRDX6, PRKAA1, PRKACB, PRKAR1A, PRKCB, PRKD2, PRMT1, PSAT1, PSMB7, PSMC2, PSMC5, PSMD1, PSMD14, PSMD5, PSMD7, PSME3, PSMG1, PSMG2, PTBP3, PTDSS1, PTGES2, PTK2B, PTPA, PTPN6, PTPN7, PTPRC, PTPRCAP, PTPRE, PTRH2, PURA, PURB, PXK, PYCARD, PYGB, QTRT1, RAB11FIP1, RAB18, RAB25, RAB2B, RAB35, RAB5B, RAB8A, RABGAP1L, RABIF, RABL6, RAC2, RAD23B, RASAL3, RASSF2, RBBP4, RCC2, RCN3, RELA, RFC4, RFC5, RFTN1, RGS19, RHOH, RHOT2, RMDN3, RNF213, RNH1, RNPEP, RPL27, RPL3, RPN2, RPS11, RPS24, RRM2, RTCA, RUFY1, S100A11, SAMHD1, SAMM50, SBF1, SCAMP2, SCARB2, SCCPDH, SCLY, SCRN1, SDCBP, SDHA, SEC11A, SEC24A, SEC61A1, SELENOH, SEPTIN1, SEPTIN6, SEPTIN9, SERPINA1, SERPINA3, SERPINB1, SERPINB9, SERPING1, SERPINH1, SH2D1A, SH3BGR, SH3BGRL, SH3BGRL3, SH3BP1, SH3GLB1, SHMT2, SHOC2, SIPA1, SIT1, SKIC2, SLC1A4, SLC1A5, SLC25A1, SLC25A12, SLC25A13, SLC25A24, SLC25A3, SLC25A4, SLC25A5, SLC25A6, SLC3A2, SMAP2, SNAPIN, SNX17, SNX2, SNX30, SNX5, SOD2, SPTBN1, SPTLC2, SRM, SRP9, SRPK1, SRPRB, SSB, SSR1, SSRP1, STAM, STAT3, STAT5A, STAT5B, STAT6, STIP1, STK10, STK17B, STK39, STK4, STMN1, STOML2, STX7, SUB1, SUCLG1, SUCLG2, SUMF2, SURF1, SYK, SYPL1, TAOK3, TAPBP, TARS1, TBC1D10C, TBC1D5, TBC1D9B, TBK1, TES, TFAM, TFEB, TGFB1, TIMM50, TIMM8B, TLN1, TM9SF4, TMED10, TMED8, TMED9, TMEM165, TMEM192, TNFAIP8, TOMM20, TOMM34, TOMM40, TPM4, TPP2, TRADD, TRAP1, TRMT61A, TSC22D4, TSG101, TSTD1, TUBA1C, TUBA4A, TUFM, TWF2, UBA6, UBA7, UBE2V2, UBR4, UBXN1, UBXN6, UFD1, UGDH, UNC13D, UQCRB, UQCRC1, UQCRC2, UQCRFS1, USP24, USP47, USP5, USP9X, VAMP2, VAMP3, VASP, VAT1, VAV1, VDAC1, VDAC2, VKORC1L1, VPS11, VPS13C, VPS29, VPS4B, VPS51, WAS, WASF2, WASHC4, WDFY4, WDR1, WDR37, WDR81, WDR91, WIPF1, WNK1, XPO5, YIF1B, YWHAB, ZC3HAV1
Column: BLOODA_ADV-2023-011299-mmc1.xlsx-Table_S5-Gene_names
Caption: Supplemental Tables

Genes (61): ACAA2, ACTB, ADH5, ALDH18A1, ALOX5, AOC3, ARL2, ATXN10, CCDC124, CDK5, CHMP7, COASY, CYB5B, DENR, DTYMK, ECHDC1, EPN1, FKBP2, G3BP1, GGT5, GLMN, GLTP, GNPDA2, GPX4, HSD17B12, HSPA14, KPNA3, LYPLAL1, LYZ, MAP2K1, MARCKSL1, METAP2, MPST, MTMR14, NECAP1, NPEPL1, PCK2, PPIB, PRMT5, PTPN11, RMDN3, SCCPDH, SEC23B, SELENBP1, SERPINC1, SETD2, SHMT2, SLC1A5, SPG11, SRA1, STOML2, TBC1D13, TFRC, TMED10, TMSB10, TNPO3, TOR1A, TUBA1C, UBAP2L, VAPA, WDR77
Column: BLOODA_ADV-2023-011299-mmc1.xlsx-Table_S6-Gene_names
Caption: Supplemental Tables

Genes (68): ACTB, ADH5, ANP32B, ARHGAP25, ARHGEF7, ARL3, ATXN10, BASP1, CLTC, COASY, COPB2, COPS2, CTSA, CYB5B, DHRS1, DOCK8, ECHDC1, EPN1, EPRS1, FKBP2, FLOT2, GLMN, GNPDA2, HLA-DOA, HLA-DQB1, HSPA14, INPP5D, KDSR, KIF5B, KPNA3, MAP2K1, MARCKSL1, METAP2, MPST, MT-CO2, MTMR14, MTOR, NDUFB4, NUP214, POLE3, POLR1C, PPIB, PTDSS1, PTPN11, ROCK1, RPL30, RPS14, RPS20, SEC23B, SEC31A, SERPINC1, SETD2, SMARCB1, SMC1A, SNRPB, SNRPD3, STOML2, STRBP, TFRC, TGM3, TMED10, TNPO3, TOR1A, UBAP2L, VAPA, VPS25, WDR18, WDR37
Column: BLOODA_ADV-2023-011299-mmc1.xlsx-Table_S7-Gene_names
Caption: Supplemental Tables

Paper: PMC10758743
